Paper: PMC5538114
Gene lists read by software from the paper's tables and supplementary files (Rummagene). Names were converted to human gene symbols, whatever the organism studied; row order is not kept.

Column: tp2017129x3.xlsx-Table_S2-Table_S2_Description_of_the_regions_and_primers_used_for_targeted_bisulfite_sequencing
Caption: Click here for additional data file
Genes (40): EFS, NKX2-1, PSD, SALL1, SETBP1, HES4, DMRTA2, UTRN, FKBP5, CITED2, IRAK1, GRIK3, SLIT2, HES1, DLX1, CCND1, P4HB, ELK1, LHX1, PDGFB, INSM1, PAX5, PITX1, CNR1, TNFAIP3, BDNF, SCD, ITPR3, NR2E1, GATA2, NFATC4, TRERF1, PER1, WNT5A, CREB1, PRIMA1, GDNF, NGFR, RAPGEF1, ETS2

Column: tp2017129x3.xlsx-Table_S3-Table_S3_DMGs_enriching_the_networks_associated_with_nervous_system_functions_Derived_from_the_training_set
Caption: Click here for additional data file
Genes (25): GAD1, ATP1A1, RELA, HTT, NR3C2, CACNA1G, GRIN2A, CA12, ME2, HOXA1, RHOA, PDE4C, CNR1, HCN2, ADRA2A, FAAH, ADORA2B, PDE4A, SLC6A3, CLOCK, ATF4, SCN9A, CHRM4, CA2, PPP1R1B

Column: tp2017129x3.xlsx-Table_S3-Unnamed_2
Caption: Click here for additional data file
Genes (14): CNR1, IDH1, IRS1, CXCR4, HOXD10, LRP6, FKBP5, NR2E1, IL17RA, ID2, HOXA1, RELA, GATA4, WNT5A

Column: tp2017129x3.xlsx-Table_S3-Unnamed_4
Caption: Click here for additional data file
Genes (48): SALL1, SMAD3, SLC6A3, RELA, NGFR, PTPA, DLG4, APC2, ATF4, HTT, KCNIP3, RGS16, EGR3, FES, FAAH, RASGRF1, BCL2L11, ACBD4, EIF4EBP1, GRIN2A, ELK1, GNAS, EGR2, VDAC3, NPAS4, DNMT3A, PSD, ETS2, FKBP5, MGAT1, TSC22D3, ATP9B, CIC, PDE4A, EDEM1, H2AC18, ADRA2A, SLC39A10, P4HB, RAPGEF3, ANG, PLK2, RBMS1, DLL4, NR2E1, GAD1, CNR1, MAPK9

Column: tp2017129x3.xlsx-Table_S3-Unnamed_6
Caption: Click here for additional data file
Genes (78): TFAM, MT1A, RELA, PPP3R1, DNMT3A, RAPGEF3, ATF4, SORBS1, PRKCZ, PANX1, FKBP5, PSD, CREB3, PAPSS2, PLK2, VDR, FAAH, SUMO1, SALL1, SETBP1, MAL, PLCG1, RYR2, MAGI2, HTT, CKAP5, TRERF1, SMAD3, WNT7A, PDE4A, ZFP36, FUS, PRKCE, GRIN2A, FES, UTS2R, GNAI2, EFNB1, PLAAT3, NR2E1, DPYSL5, ATP9B, DLG4, PPP1R1B, RBMS1, SLC24A2, PTGER2, MAPK9, CALM1, EIF4EBP1, PRKAG1, RRAS, ARHGEF2, CNR1, SLC6A3, VDAC3, KCNIP3, VLDLR, PPP2R1B, BTBD9, SPRED1, NGFR, NPR2, PHLDA2, SGK1, CLOCK, PRKAR1A, PTPA, GAB1, NPTX1, EPHA4, KCNK9, NECTIN1, HCN2, RHOA, ELK1, DPYSL4, RASGRF1

Column: tp2017129x3.xlsx-Table_S3-Unnamed_8
Caption: Click here for additional data file
Genes (10): FKBP5, SLC24A2, THRB, SGK1, HTT, GRIN2A, SLC6A3, TSC22D3, MBP, PLK2

Column: tp2017129x3.xlsx-Table_S3-Unnamed_10
Caption: Click here for additional data file
Genes (27): PRKCE, GRIN2A, NPAS4, ANG, DLG4, HDAC4, TAS1R3, SGK1, ABCG4, AMFR, RASGRF1, GPI, DNMT3A, HTT, VDR, ABI2, VLDLR, SQSTM1, PTPA, ATF4, EIF4EBP1, CNR1, PLK2, EGR2, SLC24A2, GALR3, THRB

Column: tp2017129x3.xlsx-Table_S3-Unnamed_12
Caption: Click here for additional data file
Genes (10): WDTC1, CNR1, ATF4, PPP1R1B, DLG4, GAD1, RELA, ATF3, FAAH, RUNX1

Column: tp2017129x3.xlsx-TableS4-Table_S4_DMGs_enriching_the_networks_associated_with_PTSD-associated_somatic_complications_Derived_from_the_training_set
Caption: Click here for additional data file
Genes (47): PRKCZ, PRKAR2A, KEAP1, NGFR, RRAS, CNR1, PRKAR1A, LPIN1, MAPK9, WDFY2, CACNA1D, FOXO3, INPP5F, GAD1, PRKAG1, MAP2K3, ATF4, RELA, ILDR2, SMAD2, FADD, PDX1, ACSL6, SGK1, AKT3, NFATC4, DGAT1, SLC27A1, LEP, RBP4, EIF4EBP1, EGR2, SORBS1, ANG, CYP26A1, GAB1, MAPK7, PLCG1, PRKCE, IRS1, JAK2, VDR, WDTC1, PRKAB1, CXCR4, HTT, CACNA1S

Column: tp2017129x3.xlsx-TableS4-Unnamed_2
Caption: Click here for additional data file
Genes (49): ANG, FADD, TRMU, RASGRP1, TFAM, MAPK9, CDK4, TP73, POT1, PLK2, SLC27A1, IDE, IRS1, VDR, NBN, RYR2, GATA3, P4HB, TP53BP1, MAP2K3, DBF4, SQSTM1, ATF4, PTPA, SMAD3, RELA, BIRC6, JAK2, DLG4, ING1, MT1A, CXCR4, BCL2L11, MET, MYBL2, UQCRFS1, PDE4C, BTG1, RAPGEF3, CTNNB1, UTS2R, FOXO3, UBTF, RHOA, WDTC1, STK10, WNT5A, LIG4, CALCR

Column: tp2017129x3.xlsx-TableS4-Unnamed_4
Caption: Click here for additional data file
Genes (81): TUSC2, PER1, CHST2, FOXO3, SNAP23, ITGB1, GATA2, MKKS, MAL, GATA3, EIF4EBP1, ADORA2B, YWHAZ, DNMT3A, NR1D2, VDR, PBK, CXCR4, SDC1, UQCRFS1, RASGRP1, RGS16, TNFAIP3, ADRA2A, RUNX1, PTGDR, GCH1, MAPK9, RELA, NGFR, PFN1, FAAH, ITGA2, SCN9A, LEP, SQSTM1, SMAD7, FKBP5, SEH1L, MAP2K3, IL17D, GPRC5B, SPHK1, IL17RA, IRS1, WNT5A, MAPK7, UTS2R, BCL2L11, SMAD3, TP73, UACA, RHOA, ZFP36, BMP6, SORBS1, ADGRE2, NR3C2, LITAF, EPHA4, PRKCE, ITGB2, NFATC3, HDAC4, WDTC1, PRKCZ, CNR1, ZP3, SLC39A10, NFATC4, GNAI2, ANG, SETBP1, NFE2L2, GPX1, FES, MECOM, NR1H2, GFI1, JAK2, ID2

Column: tp2017129x3.xlsx-TableS4-Unnamed_6
Caption: Click here for additional data file
Genes (40): ANG, CREB3, POU4F2, ID2, IDH1, KLF10, TP73, JUNB, BRD2, UTS2R, DLG4, HNRNPD, EIF4EBP1, SLC27A1, NR1D2, BTBD9, NOCT, RELA, CDK4, LEP, GFPT1, SIRT6, BHLHE40, MT1E, HTT, NCOR1, GRIN2A, HES1, KCND3, SIN3A, MT1A, SIM2, WDTC1, PER1, CLOCK, EGR3, ATF4, NGFR, NKX2-1, LHX1

Column: tp2017129x3.xlsx-TableS4-Unnamed_8
Caption: Click here for additional data file
Genes (11): PSD, GRIN2A, CLOCK, PSIP1, PTGDR, MT1A, RELA, PER1, BTBD9, CDKN2C, UTS2R

Column: tp2017129x3.xlsx-TableS5-Table_S5_DMGs_enriching_the_networks_associated_with_PTSD-relevant_endocrine_signaling_networks_Derived_from_the_training_set
Caption: Click here for additional data file
Genes (30): PRKCE, SGK1, NPR2, CREB3, PRKCZ, ATF4, RELA, GAD1, LEP, ANG, CTNNB1, LBR, PLCG1, DNMT3A, PER1, NR3C2, PRKAG1, CALM1, BCL2L11, DLG4, FKBP5, MET, GNAI2, FAAH, PRKAR1A, GNAS, CNR1, UTS2R, THRB, RHOA

Column: tp2017129x3.xlsx-TableS5-Unnamed_2
Caption: Click here for additional data file
Genes (27): PTPA, PPP3R1, LRP6, PRKAG1, GNAI2, PPP1R1B, DMRTA2, PPP2R1B, CACNA1D, CALM1, PRKCE, WNT5A, ASPNAT, CREB3, PRKCZ, DLG4, HTT, GNAS, CACNA1S, GRIN2A, ATF4, PRKAR1A, PLCG1, SLC6A3, GCH1, PRKAR2A, CNR1

Column: tp2017129x3.xlsx-TableS5-Unnamed_4
Caption: Click here for additional data file
Genes (52): CALCR, TNFAIP3, PTPRU, CNR1, SDC1, SLC9A1, HES1, PTGDR, GRIN2A, CLOCK, TSC22D3, MAP2K3, RAPGEF3, IRS1, CYP1B1, VDR, BMP6, FOSL2, ZFP36, LEP, GCH1, PER1, FKBP5, JAK2, CALM1, FADD, BCL2L11, SLIT2, NR3C2, WNT7B, RHOA, ETS2, WDTC1, SMAD2, PPARGC1B, CYP26B1, ATP1A1, NGFR, LBR, JUNB, PDX1, SGK1, CXCR4, UQCRFS1, POU2F2, RELA, U2AF1L4, TFAP4, UTRN, GALR1, UTS2R, MAPK9

Column: tp2017129x3.xlsx-TableS5-Unnamed_6
Caption: Click here for additional data file
Genes (27): CIC, OTP, MET, NRP1, WNT5A, WT1, HES1, HES4, FAAH, WNT11, POU3F2, GAD1, NKX2-1, SALL1, PTTG1IP, PSD, MSX1, PAX6, FKBP5, ALDH1A2, CYP1B1, SLC6A3, PITX2, ASCL1, GALR1, GATA2, CNR1

Column: tp2017129x3.xlsx-TableS6-Table_S6_DMGs_enriching_the_networks_associated_with_nervous_system_development_Derived_from_the_training_set
Caption: Click here for additional data file
Genes (104): UTS2R, PFN1, OLIG2, WNT7A, PDGFB, WNT10A, WNT5A, MYL12A, NECTIN1, HOXA1, MYL12B, CA2, FZD8, GNAI2, GNB1L, GAD1, SERINC5, ATP9B, DPYSL4, TAOK2, POU4F2, UTRN, ARHGEF2, PMP22, GDF7, PITX2, BMP8B, ITGA2, ITGB1, FES, EFNA5, DLL4, NFATC1, NBN, CALCR, NFATC4, CHRM4, NGFR, GRIN2A, GLUL, SACM1L, NEUROG1, BMP6, PLXNC1, COQ10A, MYO1E, WHRN, EFNB1, ADNP, RHOA, PRKAG1, MBP, TOP2B, EGR2, PPP3R1, SLIT2, POU3F2, HTT, TAS1R3, AKT3, SRGAP1, WNT3, BCL11B, CXCR4, KLF7, EPHA4, HCN2, EPHB6, RRAS, FZD3, FZD5, NAB2, ANAPC2, PAX6, PLXNA4, PRKAR1A, FEZF1, NCAM2, NFATC3, PLCG1, CNR1, APC2, SLC12A6, MAL, PRKCZ, RAPGEF3, ZNF24, PRKCE, NKX6-2, GRIK3, DPYSL5, JAK2, WNT7B, DRGX, LHX2, DBX1, PRKAR2A, RAB1B, ADORA2B, ADAM15, NR2E1, MNX1, ATOH1, NRP1

Column: tp2017129x3.xlsx-TableS6-Unnamed_2
Caption: Click here for additional data file
Genes (28): ANG, SGK1, UTS2R, PPP1R1B, FAAH, SP3, GRK5, RELA, PAX5, EFS, PAX6, ING1, TPI1, PTPA, CNR1, SQSTM1, RHOA, WEE1, SMAD3, SALL1, SIM1, TBX1, SLIT2, IRS1, NR3C2, P4HB, DNMT3A, LEP

Column: tp2017129x3.xlsx-TableS6-Unnamed_4
Caption: Click here for additional data file
Genes (7): CDK6, TP73, MKKS, NKX2-1, LEP, NME1, NR2E1

Column: tp2017129x3.xlsx-TableS6-Unnamed_6
Caption: Click here for additional data file
Genes (60): SERINC5, PFN1, ADGRE2, RELA, RAPGEF3, CXCR4, TBX1, NGFR, SQSTM1, SALL1, POU3F2, CTNNB1, ARHGEF2, GAB1, GPI, MBP, OLIG2, ATF3, RASSF1, LITAF, SMAD2, SHOX2, KCNQ2, SCN9A, RHOA, SIX1, RCOR2, HES1, RARG, POU4F1, ITGA2, DRGX, MAPK9, JAK2, MPG, GALR3, PTPA, WNT7A, ANG, NKX6-2, IRS1, EGR2, MAL, HOXA1, GAD1, CNR1, PDGFB, MNX1, MAGI2, NAB2, NRP1, MAPK7, ZNF24, NKX2-2, ACAP2, PLXNA4, NFATC3, SMAD3, ADGRL1, GALR1

Column: tp2017129x3.xlsx-TableS6-Unnamed_8
Caption: Click here for additional data file
Genes (42): PRKCZ, CHRM4, SCN9A, CAST, NGFR, ZNF24, GRIK3, HOXA1, MBP, GNAI2, HTT, WNT7A, ITGA2, ADNP, NECTIN1, CTNNB1, CHRNB4, MAL, DRGX, WHRN, GALR3, SERINC5, PMP22, OLIG2, HES1, GAD1, NAB2, SYN1, GALR1, SLC24A2, SLC6A3, LIN7B, GLUL, GRIN2A, HOXD3, POU3F2, EGR2, EGR3, MNX1, NKX6-2, SV2C, VDAC3

Column: tp2017129x3.xlsx-TableS6-Unnamed_10
Caption: Click here for additional data file
Genes (48): NECTIN1, KCNC1, PSD, MGAT1, SLC24A2, KCND3, DNMT3A, EPHA4, NR2E1, IGF2BP3, EGR2, VLDLR, NGFR, GAB1, PRKCZ, P4HB, DLG4, ATP9B, GRIN2A, FAAH, UTS2R, ANAPC2, CNR1, ADNP, RHOA, SALL1, NEUROG1, PAPSS2, SLC6A3, DLL4, PTPA, RASGRF1, PANX1, MAPK9, PLK2, WNT7A, SYN1, ATF4, NBN, LETM1, CPEB2, NFATC4, EIF4EBP1, MAPRE2, CTNNB1, HTT, RRAS, MAGI2

Column: tp2017129x3.xlsx-Table_S7-Table_S7_DMGs_common_amomg_three_cohorts_Traning_set_test_set_and_union_set_Green_hypermethylated_and_Orange_Hypomethylated
Caption: Click here for additional data file
Genes (134): EEF1AKMT1, ERICH1, KCNK10, SLIT2, GNG7, SCRN2, HNRNPL, NCOR2, HIGD1A, CTNNA1, PLEKHG3, NCOA5, APLP1, SSPN, SIX3, CDK6, GSE1, ALX4, CCDC185, LMF1, TICAM1, HIC1, CRACR2A, CNIH3, IFT140, TCEA2, TMEM51, PBX3, SLC35A3, C1orf159, CHST1, BZW1, SBNO2, LRP6, CTBP2, ZMIZ1, ANKRD11, HNRNPF, FANCC, LARGE1, CTDP1, ZNF74, SLITRK5, PRKCZ, POLRMT, LLGL2, SMARCB1, DUSP12, SF3A1, IRX6, ATF3, GPSM1, TRPS1, CAVIN3, GRM3, SNX3, ARHGEF10L, MAP2K2, CUL4A, RPS19, PPP3CA, FOXB1, CELF4, PTPRN2, FRMD6, GATA2, FAM184B, TAFA2, RPH3AL, C2CD4C, COL2A1, CACNA1G, FZD8, AKAP8L, ATOSA, EPOR, CYP1B1, BSG, ICE1, EXD3, TMEM245, CSMD2, ASAP2, ERBB4, SCOC, PIP5K1C, EXOC3L1, FKBP5, HDAC4, CSE1L, ADAMTSL5, SVIL, LRRC8B, COQ10A, MINAR1, ADGRD1, GPRC5B, PDIA4, KDM4B, KCNG1, FOXP1, TRIM7, DNMT3A, MYO9B, NDRG4, ZBED4, CPLX1, LUZP1, MAD2L2, MAST4, DAB1, ZNF219, PPP1R13L, BHLHE23, TEX10, NRXN2, MBP, SGMS1, RASSF1, MLNR, TAPBP, TBX15, TBCD, CREB3L1, SCAMP4, CHPF, SOCS2, PTP4A1, LAMC1, HYAL2, SLC26A2, GPR137, CEP135, RSAD1

Column: tp2017129a.nxml--Gene_symbol
Caption: Their methylation status was verified by targeted bisulfite sequencing (Zymo Research, Irvine, CA, USA; **Table 2**)  Differentially methylated genes validated by targeted sequencingAKT1BDNFCNR1CREB1DMRTA2EFSELK1ETS-2GATA3HES4LHX1METNFATC4NR2E1PAX5PDGFBPSDPTTG1IPTRERF1
Genes (18): PTTG1IP, HES4, BDNF, PDGFB, TRERF1, PAX5, DMRTA2, LHX1, NFATC4, AKT1, EFS, GATA3, CNR1, PSD, NR2E1, MET, CREB1, ELK1
